Source: Rummagene, which extracts columns of genes from supplementary tables. Genes are given as human symbols even where the study used another organism, and not in the table's order.

Genes (7): HNRNPA2B1, HNRNPC, YTHDC1, YTHDC2, YTHDF1, YTHDF2, YTHDF3
Column: 10565_2024_Article_9924.nxml-Table_2-m6A_readers

Paper: PMC11522084
